Paper: PMC4301910 (part 1 of 2)
Gene lists read by software from the paper's tables and supplementary files (Rummagene). Names were converted to human gene symbols, whatever the organism studied; row order is not kept.

Column: pone.0117753.s001.xlsx-edited_supple_txt-Official_Gene_Symbol
Caption: There are a number of errors in **S5 Table**  Mutations and mutated genes in the CRCs and CLMs.(XLSX)  Click here for additional data file
Genes (2243): PIGQ, UBN1, PTPRT, SPAG16, PRDM9, DCHS2, IPO4, S100A7A, GLI3, CRB2, SPDYE1, DSG3, PRAMEF4, ZNG1A, TELO2, JMJD1C, TMEM131L, EEF1B2, STAP1, MAP3K9, GOLGA8F, SAMD7, NFU1, EXO1, KRT86, CHID1, BMP2K, APBB1, POTEM, MBNL1, SELPLG, NUP188, SLC10A5, KIDINS220, TMEM120B, OR5B3, CTNND2, ECD, MAN2B1, ANKFN1, CWF19L1, NUP62, SH3BP4, MARF1, IL17RE, EDC4, DMD, TBC1D21, SLC35F3, SLC35E2B, ZFAND4, CACNA1F, HM13, DNAJB14, FLNC, ADAM33, USP32, MIX23, CDC42BPG, SV2B, HHIPL2, SLITRK5, CIITA, ITGA7, SPATA22, DGCR6L, TTC21B, ADGRD1, CCDC40, RECK, KCNJ5, SEMA6D, PLEKHN1, FBXW9, PLEKHG4B, COL5A3, KRTAP10-2, SACK1B, NTN3, PRDM7, TLR3, CFAP95, MLX, ASB17, CAMK2B, DCAF6, GPR171, ZCCHC12, ATIC, ITGA1, CDC25A, CT45A6, MAL, ZNF133, STK40, EFCAB6, TMEM255A, PCCA, FBXO38, MYMK, PRDM12, SLC45A3, KRT76, OR10G4, PREX2, TAOK3, ASXL1, PAFAH2, CDC27, NRCAM, ICMT, SNTG1, FPGT-TNNI3K, NALCN, TBPL2, NTNG1, SIGLEC1, CEP128, ATRX, USP17L12, MBP, AKR1C4, TRPV3, C10orf90, ZNF233, MACROD2, TMEM45B, CLPTM1L, BSN, KCNJ13, CTPS2, ZNF217, NGDN, GATAD2A, MIOS, IL31RA, CFHR2, MYSM1, GAGE12J, COG5, H2BW1, ERBB4, CAPN12, CFAP410, NES, TMPRSS15, ULK4, CT45A5, RHO, JAKMIP2, TMTC2, PRR16, PCDHGA12, ABCC2, DNAI3, LRRIQ1, CSK, PPRC1, PNKD, CREM, OR10H2, OSTF1, TPTE, CNOT1, E2F7, CHD5, CHIT1, PRAMEF1, MKKS, MYO9A, DCAF8L1, NBPF11, MAGI2, RETREG1, OXCT2, CNTNAP3B, ACTR3C, PUS7L, POLQ, VMP1, LCP1, PRAMEF14, RAF1, OR8U3, FBXW10B, ZHX3, MAGEC3, R3HDM1, ADCY1, CCND1, ABCE1, SLC22A7, RAB24, KLF3, P2RX7, SEMA4A, TM4SF20, SH3PXD2A, LARP4B, RRM2B, PCDH10, ANKS1A, VEPH1, SNW1, OR10G8, WDR35, CDH5, RNF146, MDGA2, GRHL1, TJP2, CCNB2, PCDHA7, GCFC2, CEP20, CFAP300, DRAXIN, P3H1, FCGBP, C22orf23, ACTR8, PRB2, TRPV2, RBM19, TEX15, KCNQ4, TGM5, ASCC3, MTMR11, RHBG, MANSC1, NR3C2, USP53, UGT3A1, LILRA6, SLITRK1, FNIP1, ZNF430, ARFIP2, ABCA8, KRTAP10-4, INPP5F, MACC1, H3C13, MAGEB3, ODF4, DISP1, MRGPRX2, OR51B6, NLRC5, CFAP65, TMEM130, IGDCC4, MED24, EIF2B3, FAM114A2, TRPC5, XDH, RGPD4, CEP43, AADACL2, FANCC, GNRH2, CCDC88B, ZHX2, ALPK3, PLCB3, GALNT8, MAB21L1, KRTAP13-4, ODAD1, PNPLA1, CEP55, WTAP, KCTD8, KNL1, MAPK13, PIP5K1A, ZBBX, LGALS14, FBLN1, AGAP5, ZNF667, TG, ACCSL, YTHDF2, ANLN, LENG1, NUPR1, BRD4, DCTN1, POTED, OR4N4, FLT4, TRPM4, REV3L, CYP4F2, KLHL6, GPAT2, CDH12, ZNF436, CLSTN2, PTPN3, GPX5, RAB19, LRRC75B, TMPRSS11A, STARD3, HIVEP3, ADRA1A, DSCAM, SEC24D, MYLK3, PCDHGA1, NEBL, ZMYM1, PRAMEF13, USP45, GABRR1, FZD1, KCNH1, SETD2, PTK2, TIMMDC1, ZNF141, ZIC1, ULK2, STAB1, SPINK5, NFE2L1, OR5B21, C22orf39, TNC, TATDN1, CNOT12, TMEM132E, DGKI, ZNF227, PCDH12, SACK1D, GABRA4, NPC1L1, ERMP1, GLDC, ADAM29, CYP26B1, CDK13, P3H2, DUS1L, SLC26A4, NMRAL1, CCT6A, SMR3A, PSG1, TFAP2C, GAPVD1, DDX4, SMC2, ZNF25, PDCD6IP, PCDHB7, OR4F5, WFIKKN2, ZNF160, CBLC, MLKL, ROBO4, KHDC1L, GALC, NECTIN3, RAB3GAP2, COP1, DQX1, RAD54B, TRAPPC10, CNDP1, AADACL3, SLC5A11, PTPN5, AARS1, PSG6, NOVA1, AP4E1, AKNAD1, SGIP1, SIGLEC8, SAA1, TBC1D3C, GAS2L2, PON1, OR5B17, UPK1A, BLM, TP53, TRIM55, GSTO1, GSDME, SYCP2, SPATA31A3, INTS4, SLF2, THAP12, CHRM2, ABCA4, C1orf122, PSMC4, SLC35F5, ENO3, OR9G4, CRISPLD2, ENAM, EMSY, AQP8, RASGRF1, PCDHB11, GALNTL5, TENM1, OR51F2, UCP2, FN1, BMPR1A, CCDC141, SNIP1, TMPRSS6, PCDHAC2, DENND1A, OR8K1, NBEAL1, GH1, NPIPB4, SP110, SPTBN1, GPT2, SMIM15, HIVEP1, RSU1, KIF12, AVPR1B, ARHGAP20, ZNF154, SULT1A4, TPTE2, CDYL, B3GAT2, PRB4, FLT1, L3MBTL4, CD163, HSPA1A, ADAMTSL3, CCDC30, CKLF, SLC41A1, FANCD2, PPP1R2, ANXA10, GRM2, MTTP, PIAS4, SUV39H2, NDST4, PBXIP1, CCDC183, FERD3L, CLVS2, ZNF528, RTL3, EPHA10, GLI1, OR52M1, MCPH1, BCDIN3D, KIF20B, MBD3L3, INSRR, CIAO3, OR10G9, CPLANE1, MFHAS1, ZNF230, OXNAD1, TAAR6, CHST9, ADGRB3, DDI1, GDF9, OR4S1, CDK7, IGLL1, INO80, LRRC4, DDX49, GK5, PASD1, PDLIM3, TRIM7, PNMT, TBC1D3G, HHAT, KLF12, ZNF500, BDP1, FBXO34, OPTC, CALML5, CFAP20DC, CDON, NDE1, TENT2, PZP, CRIPTO, AQP2, POLR1B, KDM3B, NETO1, NDUFV2, SVIL, MTA2, ALDH2, ADAMTS7, ACO2, CPAP, MT3, SPATA31A6, PPAN, USH2A, SULF2, ZNF8, LRRN4, PATJ, HRNR, PSMD13, RBM26, NEFM, SDC2, GPRIN3, TMEM176B, OR5H6, EDNRB, CHSY3, CHCHD10, ABCA6, USP17L21, CABIN1, HS3ST5, GRIN2B, ITGAL, SPTB, NCBP3, RIMS2, ZMYM4, GBF1, PTPN22, LAMP1, GUCY1A1, RP1L1, CSTF2T, SMYD4, NSD1, WDR36, RAPGEF6, FNDC3B, SLC18A1, PCDH20, AICDA, ZNF746, GOLGA8J, CCDC97, USP17L15, FAM107B, MFAP4, DPH2, ACACA, ALDOA, TTBK2, PENK, PRF1, MESP1, CPNE4, ZIM2, WASHC2C, ST3GAL4, TSN, ABCA1, MAP2K3, TNN, HSPG2, CT45A1, ANKRD17, F2, FGL2, CD5L, PARP9, FASTKD4, TKTL2, PCBD2, SDE2, SYNRG, COL4A6, TBX21, CFI, CRBN, TLK2, OR2A5, ZBTB11, ATP8B1, SLC26A8, RB1, NACA2, SLC2A9, PTPDC1, NPNT, PTPRO, DNAJC28, KRAS, PIK3C2A, HASPIN, SLC4A3, FLG, GRN, CD300LD, XPR1, DSC1, PDIA6, EPHA4, MISP, NEO1, SCN1A, TDRD5, ABCC6, AASDH, TFAP2B, PSORS1C1, OR4D11, SVOPL, HARS2, PPP1R3A, FAM111B, PDE8B, PELI3, METTL9, ZSWIM3, REEP4, UNC5C, DKK2, SPEF2, COL6A3, PLD1, ZNF709, TTN, PGGHG, PKD1L1, ESD, PICK1, DNAL4, NUTM2D, KDR, TNNT3, GOLGA3, OR4N2, NR6A1, GOT2, MROH7, MAGEC2, RGPD2, RELN, COL6A2, LUC7L, HSP90AB1, NEUROD6, MAGEC1, CT45A2, PSKH2, NIBAN3, ZZEF1, SPEM1, POFUT3, COX4I2, ACAP2, KANK1, OR13D1, KDM7A, ABCA12, TRMT2A, PRSS1, OR6K6, ADGRG4, RHOBTB1, DCLRE1C, OR10S1, GALNT7, ATAD3A, TIMM9, RMI1, ZNF107, SLFN11, TBC1D3, AP1G2, ARHGAP30, SPIN1, POLR2A, KLHL36, KRT83, BMP5, OR1C1, SHLD1, PTPRH, CDH4, ARSD, MLIP, SPATA4, SLC25A24, OR14A16, PINK1, TRIM5, CACNG1, TTC7B, GPR174, SH3PXD2B, NLRP14, IPO13, ZNF277, ARHGAP10, OR5AU1, EPHB3, OR8D4, HAP1, CFAP70, CX3CR1, DYSF, SEMA3A, GXYLT1, LRP4, UNC13B, ZNF177, NUDT11, ASGR2, UBE2E3, OR5A2, HPX, CT47B1, PRKCE, POTEG, CNTNAP2, PFKL, COL6A1, MUC13, CASP1, OR4C13, CCDC158, PASK, EPX, UBR5, PRG3, SPTLC3, OR2L8, HMCN1, DSCAML1, ZDHHC19, NCOR1, FAABTP, OR2T33, HOXC10, AFG1L, TANC1, COL5A1, JAM3, SRRM2, USP17L17, FOXK1, SLC8A1, NVL, SPATA31A7, CLN3, BCO1, ME3, KLHL11, PEDS1, HOXB1, SPATA31G1, STON1-GTF2A1L, PRAMEF19, RTKN2, OR2M5, CCDC146, KMT2C, FOXD4L1, FCRLA, KCTD13, GPRASP2, ODAPH, AURKC, PYGB, TTLL2, RASA3, DNAAF10, SLC12A5, METTL1, BCL9L, SPANXB1, DEFB103B, FCHO1, DEGS1, TBC1D32, PRAMEF7, BBS1, OR2AG2, CUBN, MACF1, TBXT, CSKMT, IL7R, INSC, TBC1D3B, ASF1B, EXOC3L1, KRT26, GLE1, BCL10, AGAP9, GPNMB, GSTA5, MCF2L2, TNKS2, ESCO2, WAS, PLEC, PDE9A, VPS13B, TMEM52, AXDND1, PRRC1, CHST8, LILRB4, TMEM230, PRAMEF2, FBXO40, DCLK1, ATP6V0A2, ZNF804B, ZFYVE27, GCC2, ODAD2, OAS2, IQGAP2, RIT2, GAD2, SERPINE2, TAS2R19, ZFYVE16, UCK2, HMMR, ROR2, ARSF, TOX2, LAIR1, KDM2B, ZFP3, GLB1L, DMXL2, GPRC6A, CCDC170, PLXNC1, SIDT2, LCT, PPID, TET1, OR51B2, CHD6, MAP7, DDN, RFWD3, HAND1, PANK3, ZNF77, GALNT5, LNX1, TBC1D3H, MYO1B, HTATSF1, PRKCH, IDNK, ADCY4, SPAG1, DICER1, NLRP8, HSD11B2, KCNJ12, SNX3, UBA1, SOD1, FIGN, COL4A3, GGA3, GMPR2, RETSAT, IL36R, GOLGA8B, FYCO1, NUP54, ZDHHC11, CTDSP1, GSTO2, NEK7, NBPF9, GALNT15, AASDHPPT, ECE1, PDE1A, ALMS1, ABHD17A, TMA16, HRH2, KCNK1, ROCK2, NPC1, CENPF, PRSS54, SYNE1, ZSCAN16, FRMPD4, SOX9, COL14A1, SERPINB10, OR6C3, OR8H2, DHH, RUSF1, CYP2A7, SCEL, OR52B6, ZNF451, UGT1A1, GABRB1, PCDHGA2, ZNF611, PLXNA4, PCDHB16, TAF2, TCF7L2, RP1, SPTBN4, TEK, OR8J3, AGTR1, KDM4D, NCAN, CAMK1D, GLI2, DPP3, HSD17B4, SCAND3, FAM47C, NUMA1, APOO, SPATA31A1, PLEKHG1, ZNF521, CD200R1, ADH6, BPIFB1, LIMK2, C7orf25, AGGF1, PRKN, AVPI1, HTR2C, ZKSCAN2, PRAMEF18, ARHGEF37, TLL2, CH25H, KCNAB1, ORMDL1, NBPF20, PNPLA7, PKP1, OTOP3, ARL10, RGPD1, TMEM236, CTSS, TMEM33, TPSD1, ZMPSTE24, ZNF140, ZNF71, ZNF536, GSDMD, FBXW7, CTNNB1, AGAP6, SYDE1, KATNA1, SPATA31A5, TAS2R41, ARID3C, OVGP1, C8A, ZNF423, LOXL3, MKI67, F5, ANKAR, ATP6V0A4, MYCBP2, NIPSNAP3A, CLSPN, PTPRJ, STK4, GBP3, ECE2, MED12L, OLFML2A, OR6T1, HNRNPC, PRAMEF8, CLC, OR8H3, UBR2, BST1, TLR8, TRIM69, ZNF649, LRP5, LRFN2, ZNF266, PRAMEF6, ACKR1, PCDHA8, TFB1M, DDX11, RAB37, PI4KB, EEF2, CLIP2, SCN10A, ADAMTS18, TSHZ2, CUL1, CYP2A13, IL38, PADI4, HPS5, CDCP2, PRPSAP1, TAF1L, GMEB1, LNX2, PDZRN3, CNBD2, ZNF479, ZNF215, MLLT6, GBP1, ITIH5, TRAPPC6B, LHPP, RTN4, KRT31, SENP7, MED13L, PPARGC1B, MAP7D3, TBC1D3F, KRT8, LILRB1, MYF6, ACP7, ZNF564, ZNF117, RALGPS1, NBPF10, RLF, RASGRF2, AZGP1, ANGPTL1, OR4F6, PRDM1, ZNF684, SACM1L, MCHR1, SRD5A1, NCAPH2, TAF9B, ALOX15B, ZNF343, CRY1, PSPC1, CAPN10, KDM5D, S100A5, PALB2, RNF213, PPIG, LAMC1, CRYL1, KRT75, IL27RA, SLC15A4, GUF1, CFAP44, AKAP7, ADAMTS16, MED13, NOMO3, CNTN1, SLC2A3, PIK3R1, NAALAD2, NPFF, NOXA1, SP3, RACGAP1, ANK3, PRR20D, MET, RDM1, OR9I1, ACY1, DHX8, VPS13C, TRAF7, FAN1, ATG13, TDRD1, PRPF8, BLTP2, ALDH1L2, ZNF560, C5AR1, NTNG2, ARRB2, MUC17, PATZ1, NRAP, CPT1C, LVRN, CPS1, RHOT1, SIDT1, REST, SLC16A2, OR5B2, SPTA1, LBP, SPARCL1, PDLIM7, WRAP53, USP17L20, DSCC1, CHRDL2, BRAF, UBQLNL, TBC1D10C, PDGFRB, INTS8, IL16, MMP16, MSRA, TNS4, CLEC1B, LRP2, CNOT8, PCDHA6, GLYATL2, GOLGA8A, WHRN, MTMR6, DNAH7, ERMAP, LRRC23, FAM209A, CES1, LRRK2, NDST2, CCDC157, TSTD2, HLTF, NBAS, OR5T2, GPR27, PDGFRA, GATA1, PXYLP1, CYP1A2, PRR19, COA3, OR4D6, MBLAC1, AGAP3, OR4C15, MAGI3, DEFB105B, DCTN4, NHSL2, LILRB3, NDUFS2, SLX4, CLMN, ANAPC5, DAGLA, AHNAK, HOXD11, DPYSL5, NFATC2, LRGUK, PSG2, LGALS9B, YIF1A, GRIK4, ELF3, BRINP3, AIFM2, PSMD1, PRAMEF9, KRT32, SH3TC2, PLEKHA4, NMNAT1, OR8J1, ZNF782, NUDT6, PCDH11X, E2F3, ALOX12B, SEMG1, NBPF12, GGH, MSR1, RGS7BP, SAFB2, TASOR2, CFHR3, PIGR, NKX3-2, DZIP1, GSDMC, SFT2D1, ITPA, CST5, KIF2B, SLCO6A1, BRCA1, DYNC1LI2, ZNF518B, USP17L19, POLN, AOX1, IGSF5, PIGG, SDK1, MAP1LC3A, ANKDD1A, PRLR, ZMYM3, TBX3, STIP1, GRIK3, DACT1, LYZL2, SACK1H, DLC1, TSEN54, SRA1, OR10H3, GPR37, ZNF17, TUB, LSM5, GRAMD1C, OR5D14, CD300E, PHYHD1, MLLT3, TMEM63B, RNF31, C8orf34, ANKRD11, CALCOCO2, COL9A2, RBFOX1, EGFLAM, SALL3, CCDC185, HEXB, ASAP1, KCNJ9, POU2F3, SLC9B1, DPEP1, ZNF705A, TADA3, CT45A3, PCK2, TUBA3E, RBMX, UFSP2, UBAP1, AK9, TSPAN16, GRP, PGBD3, NUP210L, CILP, OR4E2, DNAJC3, CTDP1, NIN, IPPK, OR6N1, GPM6A, MECOM, OR6K3, OLFM4, APC, NCKAP1L, CSTL1, RPGRIP1L, ZNF460, IGSF21, NUP214, MAGEA6, TBC1D31, PGAP4, NDRG1, HOXD3, ANKRD13D, TUBA3D, PRAMEF11, MAP1A, CNTLN, OR10AD1, VWA8, CRYBB3, RGS22, EQTN, CHGB, PRKCQ, PAX8, TAS2R20, PNMA6A, GFPT2, OR51I1, IFT54, CD46, FRG1, OR52K1, CD1E, MUC7, BRME1, SENP8, MBD1, MYH10, SULT1A2, KAZN, RUNDC3B, ATG2B, SAA2, EXOC6, CACHD1, TMEM185A, RDH8, PALS1, CEP112, MAGEB2, CHD1, GTF3C3, OR10G7, DMAC2, KBTBD3, NOP14, MC5R, H1-8, KRT14, KIR3DL3, FHDC1, MLF2, MYH4, OSBPL9, XIRP2, AAMDC, ZFYVE26, CAT, VPS41, NUTM2G, KIF27, LTBR, ZNF264, CYP27A1, ANKS3, WDR47, USP49, SHLD2, CSF1R, STXBP5L, RASEF, AKAP17A, LCE2B, TLR5, FRYL, SLC24A4, KRT27, DRC12, ARHGEF10, MID2, ATRNL1, SYCE2, HES6, SPHKAP, TLL1, BLTP3A, HTR3C, KCNE5, PTPRN2, TRPC3, CD93, LDLRAP1, HBZ, TSPYL5, WDSUB1, ENKD1, CPNE9, CEACAM19, KATNIP, ZBTB32, LTN1, STX1B, CHAMP1, LRFN3, ST8SIA1, UGGT2, CTU2, LECT2, DES, RAMP3, ST14, MAP1B, ESM1, OTOF, POFUT4, PCSK7, USP17L18, PTPN7, WDR90, TTPAL, ARMC3, PACSIN1, KLF17, AMY2A, PGF, IRF2, TBC1D26, MANBA, GRK2, OR7D2, FBN1, OR5AS1, SLC14A2, CCDC32, GALNT16, TCP11, WSCD2, PUS1, ROBO2, CGREF1, EIF4B, RASA2, THBS1, POLR1G, FBXL14, ALK, FAT4, NQO1, KCNF1, FAM9A, SRRM1, HTR3D, MC2R, RPS6KA2, ERVW-1, MYLK2, ZSCAN18, KCND2, PIBF1, PDHA2, RESF1, COMMD10, BNC2, SIGLEC6, TRPS1, CFAP47, PRSS58, PLPPR4, HAPLN4, USP17L11, ACSM2B, ZUP1, DNAJC1, MOSPD1, TYSND1, CIP2A, SLC28A1, FAM209B, CEP57, CHPF2, TCTN1, COX18, HK2, PAH, RPH3A, LYSMD4, APOLD1, CPED1, FRMPD2, NUAK1, POM121, RNF43, BTK, REDIC1, TAFA2, PCDH15, RYR1, TXLNG, HRG, OR1S1, CHRNA10, LAMA2, KIF7, ANK1, VPS16, DHFR2, ENTR1, PCID2, ZNF510, RRP1B, USP11, NBPF3, GIN1, HID1, TRPC1, CLEC14A, FAT2, MOV10, GRIP1, ANKRD34B, POLE, TYR, COL12A1, SNX29, TYW2, MYL1, ATP2C2, MYO1F, TULP1, RPS27L, AQP4, TMEM107, EPB41L3, WDR64, LINGO4, NUP98, GLRA3, PPP2CB, PLXNA2, ETAA1, GRIA2, CADM1, RCAN3, TUBD1, PGK2, BRCA2, ADAM15, AMACR, RGPD3, C4orf36, G6PC1, MAGEB16, CEP85L, PODXL, VCAN, OR10P1, CCP110, GIMAP7, ACBD4, ZEB2, GPR158, PNLDC1, EDRF1, TCN1, VPS18, FZD4, ANKS6, ADAMTS8, PRH1, NUP58, SPATA20, STS, ZNF112, ZNF468, C4orf17, ADAMTS5, PFAS, HCAR3, CDC37L1, HINFP, S100G, MSTO1, PRIMPOL, ATRN, ABCC3, BOC, PROKR1, LILRA1, CDH9, ATM, LY75-CD302, CSMD2, CDCA8, OGFR, PKHD1, EDN1, C11orf65, GUCY1A2, QRFPR, TTC21A, PTAFR, BBS7, BCOR, FGA, HEATR9, ITGA2B, ADGRE2, GLIS3, AQP12B, SMARCAD1, SDCBP2, LRRC55, DPY19L2, ANO4, CYLC2, FAM117A, CCPG1, SEMA3D, MOSPD2, OPRL1, TLN2, ACCS, ADGRG2, UCP1, TRAPPC9, CAPN7, INPPL1, ZNF652, ARIH2, BAX, MAPT, RNF207, ACOX2, GRTP1, KTI12, SYCP1, MPHOSPH10, PTS, TRAT1, AGL, STRN3, KIAA0319L, SESTD1, MIMS1, SEC14L3, NASP, SLC35G4, WWC3, NUTM1, MRTFA, PRDM10, GPATCH2, SMAD9, COL27A1, MYH1, ZNF350, BMP3, CAMTA2, DNAJC21, SH2D4A, ADCY2, KRT24, OR14C36, ZFYVE9, CTLA4, CROCC, OSBPL6, SPATA6, KCNB1, CLEC4C, CAVIN2, SLC7A14, SIGLEC5, B4GALNT1, PNRC2, CFAP251, SLC36A2, MAP9, C1QTNF2, FILIP1, WDR83, TRIOBP, DGCR8, SRGN, CPPED1, CTR9, NOMO2, PES1, SIM1, COQ5, RGS3, RERG, OR2B11, NMS, PPL, ITGAV, PCDHB5, CHRDL1, PRPF40B, JHY, MYO5C, ITSN1, SLITRK6, HECW1, DDX24, TSSK3, CTSH, KRTAP5-8, GSDMB, CUX2, PCDH19, SMAD4, RIPOR3, IZUMO4, VSIR, TFAP2E, CNTN3, P2RX5, TSNARE1, MED23, RPRD1B, SUGP2, RAPGEFL1, FBXL20, IL4R, FANCA, GGT7, ATXN3, NOD1, SAMD15, XKR3, CPXM1, RTL8A, GPRASP1, MLH1, SLC35G5, SIRAL2, CYP2D6, RPS3, BAZ2B, QPCT, FXYD3, PRR30, TAS1R3, CHML, EXPH5, OR2K2, CYP11B1, SCFD2, SLC45A4, OR4M2, FIBIN, CENPE, ABCA10, NCOA6, KRT4, AP4B1, SCNN1G, ZP4, NOCT, SLC2A14, JCAD, KCNJ11, PPP1R14D, NLRP11, OR5D13, SMARCAL1, OR2A42, CLDN19, CHD2, IQGAP1, TNFSF11, COBLL1, ALKBH2, CILP2, OR4D1, ATG16L1, LSR, PTPN14, OR2T4, VCX3A, ADCY8, G3BP1, BPIFA3, KRTAP9-2, TRAPPC12, ICAM5, GPR87, ZNF532, TRIM49, ITIH4, ERBB3, HEATR1, POLR2I, MCM10, LRP1B, GIGYF2, HUWE1, POGZ, APOBEC3G, CTSK, GCOM1, SLC27A5, TRIM56, CNP, PGLYRP2, FUS, UPK3A, PCARE, UGT2B28, IGSF10, BSDC1, DEFB108B, ADAM17, SECISBP2L, TRPC4AP, SPATA31E1, TULP2, OR1A2, LIX1, SPMIP4, NTAQ1, CPOX, ADAM23, PTPRA, TGS1, MDN1, ARMCX2, ENPP7, USP5, TRIM33, DCAF12L2, CD180, GPSM2, MATN1, FGF13, IL17F, PER3, LRRC4B, MALL, OR51A7, RPS6KC1, PARD3, LYST, TNRC6A, KIR2DL3, S1PR3, PTPRK, TMTC1, ERN2, POLR2J3, PRICKLE2, RALGDS, RHEX, RNF123, ANGEL1, DPYD, CARS1, HRC, LPCAT4, KRT38, SKAP2, ABCG2, EVC2, TYW1, COL1A2, PLXDC1, OSBPL7, IL17RB, SREBF2, ZNF416, MMRN1, PRAMEF5, DIDO1, MIGA1, OR10H1, ANK2, TMEM156, ZNF615, NRDC, ACTG1, UGGT1, PAX1, BPI, SPDYE6, CNTNAP1, PBRM1, ZNF366, RPE65, LIMS1, SH2B1, H1-6, CHRNB3, UBOX5, TMEM74, LDB3, ROS1, OR6C76, GRIN2A, FAM167A, PCDHB12, GDPD5, CCDC102B, SOAT2, MATK, DNAH5, MYOCD, FMO2, KRT33B, ZBTB20, RGS8, NPHS1, ATR, USP18, CKAP2, KCNQ5, OTUB1, ZNF573, HERC2, ETV6, LY96, NRG1, SLC6A15, NR1D2, RBM12, FRMD6, FRY, AKAP13, SLC37A3, OSCP1, GDF3, SPOCK1, ARHGEF17, TTYH2, PCDHA5, KIAA0408, RAI14, TMEM252, WDR81, NUTM2E, TDRD7, BCLAF1, RPAP1, MRC2, CCDC27, NBPF14, FOXS1, VPS37B, FAM111A, TUBGCP6, VWCE, PLB1, MYBPC1, POM121L12, ATP6V1B1, ZKSCAN7, TTC3, TGM4, MARK1, CD300C, HADHA, CAND1, SHPRH, THOC2, NXF2B, CIRSR, TMEM17, FOLH1, KCNA5, C5orf34, OR2T8, UGT1A4, TTLL3, HNMT, LPA, WDR41, GJD4, EMC1, RASAL1, GC, IL31, SHD, IFI44L, DNAH9, MTFR2, CSRNP1, ARID1A, DDX54, LRRC37B, FAM117B, POLH, USP17L22, WASF3, PPP1R15B, FBXO7, MCM3, UBA6, PCDHB4, CCR9, HMBS, MAGEA9B, ZNF385D, LCOR, ROGDI, RHBDF1, TRIML2, SLC45A2, TRAPPC14, FLNA, HAX1, METTL27, MICAL2, TRIM63, ITGA5, SLC13A2, ADAM2, BPIFB3, HGF, PHC1, PRAMEF15, DNAAF1, CES5A, ARHGEF11, ARHGAP17, CASC3, TPST1, ABCC12, CR2, PDIA5, DENND2A, MYLK, MASTL, F13A1, UBAP2, STC2, DCST1, PSG5, NLRP10, RPL13A, CFAP61, KANK4, SLC35F2, PDE4DIP, NFATC2IP, PDZRN4, CPAMD8, PCDHB6, EGF, SLC1A6, XAGE2, FSCB, FSIP1, KRTAP10-7, CSNK1A1L, SPDYE2, LPAR4, GPR82, COQ4, GCNT4, LGALS2, GGT1, ZNF24, ARHGEF40, FLG2, DGKG, DHRS4L2, NOD2, OR2T34, RCOR1, PCYOX1, HSFX1, MCUR1, COPG1, C4orf33, NEK5, STRN4, TMC4, PARP4, UNC45B, SSBP3, PPWD1, RFX6, RPIA, CFAP54, LIAT1, USP6, HYDIN, GINM1, SALL2, PBK, DSG1, CALN1, BRAT1, PRMT7, IPO5, H1-4, IP6K1, PHKA2, PPP1R17, PRKG2, ARHGAP21, TMEM14B, SBF2, GALK1, CLEC18C, DENND6A, PCDHB14, CRNKL1, SELE, CARM1, PRKG1, S100PBP, TFPI2, CD33, MARCHF4, PYGO1, IQGAP3, ZNF79, MMP27, STK38L, TRIT1, ZNF804A, PIK3CG, ERBB2, CLCN7, COBL, PIGO, TRAK2, PLPPR1, PGLYRP3, TAF13, HYAL2, ADGRB2, ZNF768, CSMD3, SETBP1, PTPRN, LEMD3, CRYGC, CLSTN3, POTEH, KIF1B, STRA6, SYCE1, NPIPA5, RFX4, ARHGEF9, KIR2DL1, DUOX1, IRX3, SLIT2, GSAP, IGF2BP3, IKBKB, TTC6, ATP6V0D2, ANKMY1, HAPSTR1, PSTPIP2, GPR142, TGFBR3, OR5D18, PFKFB1, PTCH2, OR4P4, ENPEP, SLC22A12, GPR176, OR2T27, AKAP9, MYO1C, EPHX1, EPHA3, HS2ST1, BCAS1, GTF2B, GOLGA6B, CLEC12B, IFT122, OR10J1, EFCAB13, UBASH3B, PNO1, PDE6A, UBE2O, FNDC7, OR5L1, GDE1, CLPS, PRB1, GLT6D1, PCDHA3, CDH18, GRXCR1, KNDC1, OR4N5, OR2G6, ZNF543, EZHIP, ZBTB7B, SPEG, MOK, AFAP1, DCAF12L1, UGT2A1, SMC1A, AMBN, FRMPD1, UPP2, PCDHA9, CLEC1A, INHBE, RAD52, NOTCH2, MSC, CCDC180, OR5D16
